Paper: PMC2987529
Source: Rummagene, which extracts columns of genes from supplementary tables. Genes are given as human symbols even where the study used another organism, and not in the table's order.

Column: v1.xml-Table_1-Symbol
Genes (44): ALOX12 AOX1 APOE ATOX1 B2M CCL5 CCS CYBA CYGB DHCR24 DUOX1 DUOX2 FOXM1 GLRX2 GPX2 GPX3 GPX4 GPX5 GPX6 GPX7 HPRT1 MT3 NCF1 NOS2 NOX5 NUDT1 OXR1 PDLIM1 PNKP PRDX1 PRDX2 PRDX4 PRDX6 PREX1 PTGS1 PTGS2 PXDN PXDNL SELENOP SOD1 SOD3 SRXN1 TXNRD1 TXNRD2

Column: v1.xml-Table_2-Symbol
Genes (31): ALB ANGPTL7 CCL5 CSDE1 CYBA DGKK DUOX1 DUOX2 EPX GPR156 GPX2 GPX5 GPX6 GPX7 IPCEF1 KRT1 LPO MBL2 MPO MT3 NCF1 NOS2 NOX5 PRG3 PTGS1 PXDNL SCARA3 SFTPD SGK2 TTN TXNDC2

Column: v1.xml-Table_3-Symbol
Genes (14): ALB APOE CYGB GPX2 GPX7 NCF2 NOX5 OXR1 OXSR1 RNF7 SCARA3 SELENOP SRXN1 TXNRD1
